Source: Rummagene, which extracts columns of genes from supplementary tables. Genes are given as human symbols even where the study used another organism, and not in the table's order.

Genes (44): IGF1R, RSPO3, GPC3, TLR4, CSF3R, ROR2, IL9, CD3E, IL2RA, FOLR1, NGF, FCRL5, CD248, SORT1, C1S, TYRP1, SDC1, OSMR, DPEP3, EPHA3, PTPRC, KIT, PCSK9, SOST, CRLF2, PRLR, HGF, AXL, CCL2, FGFR3, CSF1, STAB1, LILRA4, ROR1, CD19, CD47, TLR2, ICAM1, IL21, CCN2, MET, MUC17, VEGFB, LOXL2
Column: 42003_2025_8938_MOESM4_ESM.xlsx-Hits-Gene

Paper: PMC12615796
